Gene lists read by software from the paper's tables and supplementary files (Rummagene). Names were converted to human gene symbols, whatever the organism studied; row order is not kept.

Genes (7): CRH, CRHBP, CYP11A1, CYP19A1, HSD3B1, NR3C1, TEAD3
Column: pone.0062969.pdf-2-Unnamed_0

Genes (8): CRH, CRHBP, CYP11A1, CYP19A1, HSD11B2, HSD3B1, NR3C1, TEAD3
Column: pone.0062969.pdf-3-Unnamed_0

Paper: PMC3647069
